Source: Rummagene, which extracts columns of genes from supplementary tables. Genes are given as human symbols even where the study used another organism, and not in the table's order.

Genes (451): ABCA4, ABHD16A, ACAD9, ACADVL, ACIN1, ACOT13, ACTN4, ADA, ADAT3, ADD1, ADRA1A, AFF1, AIRIM, ALKBH1, AMER1, AMN1, ANAPC7, ANGEL1, ANK2, ANKFY1, ANKRD17, ANO10, ANO9, ANTKMT, AP1B1, APOBEC3F, APOLD1, AQR, ARF3, ARHGAP21, ARHGDIA, ARHGEF10L, ARL6IP4, ARMC10, ARMC5, ARPC5L, ARV1, ASH2L, ASIC2, ATG2B, ATM, ATP2C1, ATP6V1E2, ATXN1, ATXN7, BAK1, BBIP1, BCAS4, BCL10, BCL11B, BGN, BLACAT1, BLOC1S5, CAMSAP3, CAV1, CC2D1B, CCDC14, CCDC17, CCDC88B, CCDC93, CD28, CD4, CDC37, CDH1, CDH24, CDK5, CDKN2D, CDT1, CENPK, CEP76, CERS5, CFL2, CHCHD2, CHMP4C, CLDN23, CLPTM1, CNTN3, CNTNAP2, COA4, COG4, COL6A5, COL7A1, COMMD7, COQ8A, COX6B1, CPT2, CREM, CSF3R, CSNK2A2, CTDP1, CTDSP2, CTU1, CYP39A1, CYSLTR1, DAB2, DAGLB, DCK, DDX21, DEPDC1B, DHX36, DIDO1, DLG1, DNAI4, DNLZ, DNMBP, DOCK11, DOCK2, DOCK9, DRGX, DTX4, DYRK3, ECD, EHD4, EID2B, EIF2AK3, EIF2S3B, ELAVL2, ELMO2, ELOC, EME1, ENTPD7, EPSTI1, ERBB2, ESPN, ETV5, FAM114A1, FAM120B, FAM177B, FAM185A, FAM199X, FAM234B, FAM86B2, FBLIM1, FBXO10, FCGR1A, FDCSP, FGFR1, FMOD, FOXO3, FRMD4A, FRRS1L, FYB2, FZD5, G6PC3, G6PD, GALK1, GCSAML, GDF11, GDF7, GDI2, GDPD3, GDPGP1, GET3, GINS1, GIPC3, GLDN, GLUL, GNPDA1, GNPTG, GRHL2, GRID1, GTF2H1, GTF2H5, GTF3C2, GUCY2C, GZMH, H2AC25, HACL1, HARS2, HERC4, HLX, HMGB2, HNRNPA2B1, HPS3, HS2ST1, ICA1, IDH3B, IDH3G, IFI44, IFT54, IGF1R, IKBIP, IL1RAP, INSR, INTS15, IPMK, IQCM, IRAG2, ISY1, ITGA3, ITGB1BP1, IZUMO4, KCNJ8, KCNMB1, KCTD2, KCTD7, KIF13A, KIF5C, KLHL18, KLHL28, KLK11, LAMTOR3, LAMTOR4, LDHC, LHFPL6, LMBRD2, LMO7, LMOD1, LOC122539214, LOC128031837, LRATD2, LRRC8B, LRRIQ3, LUZP1, LYNX1, LYVE1, MAMDC4, MAP2K1, MAP3K13, MAZ, MCM3, METTL5, MEX3B, MIER1, MLST8, MMP24, MNX1, MOV10, MPHOSPH9, MRAS, MRPL21, MRPL55, MTERF3, MTHFD2, MTMR10, MUC1, MUC5AC, MYH11, MYO3B, MYRIP, NBN, NBPF1, NCF2, NDC80, NFASC, NKIRAS1, NPTX1, NR0B2, NR2F1, NRDE2, NUDT4, NWD2, OLFML2B, OR2I1, ORAI2, OSGEPL1, P2RY1, PABPC5, PAF1, PARD3B, PATJ, PBLD, PCDHB15, PCDHGA1, PCDHGA9, PCNA, PDE4C, PER1, PGAP2, PGM1, PHC3, PHF14, PHF8, PI3, PIGA, PIH1D2, PIP5KL1, PLCD4, PLN, PLPP6, PMP2, POC1B, POLR1D, POLR2F, POLR2H, POLR3GL, POP5, PPCDC, PPFIA1, PPIL2, PPIP5K2, PPP1R2, PPP1R8, PPP4R3B, PRORP, PRPF31, PRPSAP1, PRR14, PRTFDC1, PRXL2B, PSME4, PSMF1, PTGES2, PTGIR, PTPN9, PTPRG, PYCR1, PYCR3, QPCT, QPCTL, RALB, RAPGEF4, RASAL1, RBBP5, RBIS, RBM39, RBM48, RCN1, RFK, RGL1, RHOJ, RNF115, RNF20, RPL29, RPL36A-HNRNPH2, RPL39, RPS2, RPS7, RPS9, RRP8, RTF1, RWDD1, RXRG, S100A13, SAMD11, SCARB2, SCCPDH, SCML1, SCN3B, SCNN1B, SEC62, SENP3, SEPTIN6, SERPINB8, SETD4, SGMS2, SGSM3, SIX5, SKAP2, SLC23A2, SLC39A13, SLC4A3, SLC5A11, SMG9, SMNDC1, SMS, SNAPC2, SNF8, SORL1, SPATA6L, SPTLC3, SRRM5, SRSF4, SS18L1, ST6GALNAC4, ST6GALNAC6, STAMBPL1, STIM2, STIMATE-MUSTN1, STK38L, SUMF1, SUPT16H, SYK, SYNE2, SYNGR3, TACR1, TAF2, TAP2, TAPBP, TATDN3, TCEA2, TCF12, TEAD3, TEC, TECPR1, TENT2, TG, TGFBRAP1, THAP10, THEM6, THUMPD3, TIMM22, TK2, TMED2, TMED5, TMEM163, TMEM47, TMT1B, TNFSF13B, TNRC6C, TNS2, TOX, TPGS2, TPRN, TRAPPC2B, TRAPPC4, TRMT2B, TRPM2, TSC22D3, TUBB, TUG1, TYMP, UBALD1, UBE4A, UGT2A3, UPRT, USP39, USP5, UTY, VARS2, WBP4, WDR13, WDR3, WDR55, WDR70, WDR86, XPO5, YARS2, YJU2, YWHAE, ZBTB25, ZBTB37, ZC3H12D, ZC3H18, ZDHHC9, ZFHX2, ZFP90, ZFP91, ZNF140, ZNF146, ZNF213, ZNF282, ZNF317, ZNF429, ZNF547, ZNF561, ZNF616, ZNF726, ZNF8, ZNF830, ZNHIT3
Column: jciinsight-9-168988-s061.xlsx-Sheet1-Gene_3

Genes (446): ABCC11, ABCD4, ABCF1, ACACB, ACSL3, ACSM1, ADAMTS13, ADAMTS8, ADGRF4, ADNP2, AKAP17A, ALDH4A1, ALDH9A1, ALG11, ANKRD37, ANKRD46, ANKS1A, AOC1, APOA4, APOBEC3B, APOL6, ARID3B, ARMC1, ARNT, ARPC4, ARPC4-TTLL3, ATG4B, ATOSA, ATP11A, ATP1B3, ATP5F1B, ATP6AP1, ATRAID, B4GALT5, BCAR3, BLOC1S3, BOLA3, BTAF1, BUB3, C18orf32, C8orf76, CADPS2, CAPN5, CCDC107, CCL23, CCL3, CD164, CDC42BPG, CDC7, CDX1, CFAP263, CIB1, CIMIP2C, CLEC7A, CLIC5, CLN5, CMTM1, CNOT4, COBL, COL13A1, COMT, COPS2, COQ10B, CORO7-PAM16, COX14, COX7A1, COX8A, CPZ, CRIP1, CRPPA, CRTAM, CRTC3, CSNK1G2, CSRP1, CTNNB1, CTSZ, CUTA, CWC27, CYBB, CYP20A1, CYREN, DDX56, DENND11, DENND2C, DLGAP1, DNA2, DNAJC27, DNAJC9, DPF3, DRP2, DUSP18, DYRK1B, EDA, EDN1, EEF1G, EFCAB7, EFNA5, EIF1AD, EIF2AK1, EIF4E2, ENDOV, ENG, ENPP6, ENTPD2, EPAS1, EPHA1, EPHX1, ERCC8, ERF, ERVW-1, EXOC6B, FAM110A, FAM171B, FAM174B, FAM219A, FAM76B, FAM78B, FAM89B, FBLN5, FBXO33, FEZ1, FHIP1B, FIS1, FITM2, FLAD1, FLOT1, FNIP1, FOCAD, FOSL2, FPR2, FRAT1, GAS1, GASK1A, GBA2, GBGT1, GCNT1, GIPR, GJA1, GJD3, GNA11, GNG4, GOLGA5, GOLGA7B, GPCPD1, GRIN2A, GSKIP, GSTO2, GSTZ1, GTF3A, GTPBP2, GZMA, H3-7, HDGFL3, HDHD3, HELZ2, HINT2, HMGN4, HP1BP3, HPDL, HRCT1, HSD17B10, HSD17B8, ICAM2, IFIT3, IGDCC4, IGIP, IK, IL12A, IL13RA2, IL2RA, ILF2, INTS11, INTS13, IQSEC3, ITGB1BP2, IVD, KCNE4, KCNN4, KCTD15, KCTD18, KLHDC10, KLHL21, KLHL25, KMT2E, KRT40, KSR2, LARS1, LEMD2, LIPA, LMOD3, LOC102724200, LOC102724594, LONP1, LPAR1, LRRC47, LRTOMT, LTB4R, LY6E, LYPD8, MAGEH1, MAN1B1, MAP1LC3B, MAP2K3, MAP3K11, MAP3K6, MAPK13, MAPK15, MBD1, MICOS13, MIDEAS, MINAR1, MMP28, MPDU1, MPEG1, MPP2, MREG, MRO, MRPL24, MRPL57, MS4A10, MSRB3, MUL1, NAA25, NADSYN1, NANP, NAT10, NCBP2, NDUFA2, NDUFV2, NEK2, NEK7, NEMF, NEMP1, NEU1, NFATC4, NFIA, NFIX, NFKBID, NFS1, NFU1, NFYB, NGLY1, NIP7, NKAP, NME4, NOL7, NOP2, NOP53, NOTCH2, NOTCH2NLA, NSMCE1, NUP210, NUP35, NUP43, NUTM2G, OCIAD1, ODC1, ODF2, OPRL1, OR6T1, OSM, OXCT2, OXER1, OXR1, P2RX4, P2RY4, P2RY8, PALS2, PARP12, PAX6, PCDHGC3, PCID2, PCNX2, PDCD11, PDE4B, PDK4, PHTF2, PI4K2B, PIGX, PIK3C2B, PIM2, PITPNM1, PLAC8, PLCL2, PLEKHA4, PMFBP1, PNISR, PNMA3, PNPLA3, POC5, POFUT4, POLN, POPDC1, PPARD, PPFIA2, PPIE, PPP6R2, PPT1, PRDM5, PRIM2, PRKAG2, PRPF39, PSMD2, PSMG3, PTBP1, PTCH2, PTPN12, PUSL1, PXDC1, RAB22A, RAI2, RALGAPA1, RAP2A, RBM38, RBM43, REEP5, REG1B, RETNLB, RGS18, RHPN1, RIC8B, RIIAD1, RIPOR3, RNF13, RNF144A, RNF152, RNF185, RNF223, RNF43, RNF7, ROBO3, RPL22, RSU1, RTL6, SAMD3, SAMD4A, SAXO4, SCAPER, SCARF1, SECISBP2L, SEH1L, SENP1, SERPINE1, SERPINF2, SFR1, SGSM2, SH3BP4, SIAH1, SIRT3, SLAIN1, SLC14A1, SLC25A29, SLC26A4, SLC29A2, SLC30A1, SLC37A1, SLC39A5, SLC47A1, SLC66A2, SLC7A14, SLC7A8, SLTM, SMARCE1, SMIM12, SNX20, SOWAHD, SOX4, SPACA9, SPICE1, SPSB1, SRP68, SRPRB, SRRD, SSR3, ST18, SWT1, TAPT1, TARS1, TAT, TBC1D4, TBPL1, TCP11L2, TECR, TESC, TEX264, TFAM, THNSL1, TIGIT, TLE1, TLE6, TLX2, TM9SF4, TMEM107, TMEM170B, TMEM184C, TMEM187, TMEM219, TMEM70, TMEM9, TMUB2, TNIP1, TNK2, TPM4, TPST2, TRA2B, TRAPPC6B, TRERF1, TRIL, TRIM26, TRIR, TRMO, TRO, TTC14, TTPA, TUBD1, TUT4, UAP1, UBE2J1, UBE2L3, UBR2, UGT2B15, UHRF2, UIMC1, USP49, USP51, USP54, VGLL3, XYLT2, YTHDF2, ZBED4, ZDHHC2, ZFAND5, ZFYVE9, ZMYM2, ZMYM4, ZNF181, ZNF19, ZNF280C, ZNF384, ZNF443, ZNF48, ZNF485, ZNF496, ZNF525, ZNF570, ZNF688
Column: jciinsight-9-168988-s061.xlsx-Sheet1-Gene_4

Genes (447): A1CF, ABCB10, ABCC6, ABI3BP, ABTB3, ACAP3, ACTRT3, ACVR1, ADAMTS4, ADGRE3, ADGRG1, ADK, AKR1E2, ALDH6A1, AMZ1, APPL1, ARFIP2, ARHGAP11B, ARHGEF6, ARID1A, ARIH1, ARL13B, ARLN, ARMH1, ASXL1, ATP2C2, ATP6V1A, ATP7B, ATP8B1, B4GALT6, BABAM1, BAMBI, BATF2, BCAM, BHMT2, BICC1, BLK, BLOC1S2, BOD1, BOLA2, BORCS8, BSG, C14orf93, C16orf54, C19orf47, C1orf174, C3AR1, C8orf58, C9orf72, CADM1, CAPG, CBX1, CCDC121, CCDC146, CCDC157, CCDC59, CCDC89, CCL4L2, CCR9, CD180, CD300E, CD63, CDK12, CEACAM6, CEBPZ, CELA3B, CEMIP, CENPU, CHCHD10, CHD1, CHIC2, CHKA, CHLSN, CHML, CHRD, CHST6, CHSY1, CISD3, CLCA1, CLIP1, CLIP2, CLNK, COG7, COMMD5, CREG1, CRHBP, CRYBG1, CRYZL1, CS, CSTF2T, CUL4A, CWC25, CYB5D2, CYB5R2, CYBA, CYTH1, DBN1, DCBLD2, DCLK1, DDX19A, DEAF1, DET1, DHRS9, DNAJA4, DNAJC15, DNAJC25, DNAJC5B, DNASE2, DOCK1, DOK1, DSC3, DVL2, DYNLT4, EFHC2, EGFLAM, EIF3L, EIF4E3, EIF4G1, ELAPOR1, ENKD1, EPHB6, EPS8L1, ERMAP, ERMP1, ESF1, EXOC8, EYA3, F2RL3, FAABTP, FAM168B, FAM174A, FAM234A, FAM47E, FAM50A, FBXL3, FBXO32, FCGR2B, FDXR, FGF14, FKBP3, FNTB, FOXP4, FSAF1, G3BP2, GABARAPL1, GABPB2, GALNT12, GALT, GAREM2, GDA, GLB1L, GNAI3, GNB3, GNE, GPR132, GPT2, GPX3, GRAMD2B, GRAP2, GRID2IP, GRSF1, GZF1, H2AC12, HDAC6, HDHD5, HECTD1, HHAT, HIVEP3, HLA-DMA, HLA-DPA1, HPS1, HSF4, HSPG2, IARS2, IDS, IFI44L, IFRD1, IL10RA, IL31RA, ILF3, INTS14, INTS9, IQSEC1, IRAK4, IRF1, IRF8, ITGA11, ITGAX, JADE1, JMY, JRK, KANK3, KANSL1L, KAT6A, KDF1, KDM4C, KIF22, KIFC1, KLF11, KLHL11, KLHL26, KLHL33, KLHL7, KPNA2, KRT8, KTI12, KYAT1, L1TD1, LARGE2, LARP7, LIF, LILRB1, LIN7A, LPCAT1, LRG1, LRP10, LRRC31, LRRK2, LUC7L2, M6PR, MATR3, MAX, MCAM, ME1, MEAF6, MED24, MED4, MFN2, MIA, MICAL1, MICALL2, MOB4, MORF4L2, MOSPD1, MPP7, MPPE1, MRGPRF, MROH1, MROH8, MTHFSD, MTSS1, MTX1, MTX2, MUS81, MVB12B, MYBL1, MYCT1, MYDGF, MYO7B, NCAM1, NCF1, NCSTN, NDUFS3, NDUFS5, NEK1, NEURL1B, NEXN, NFKBIB, NMB, NPHP1, NPM3, NRDC, NREP, NRN1, NT5DC2, NUPR1, NXF1, OAS2, OGFOD1, OLR1, OSBPL11, P3H4, PABPC1, PAPSS2, PAQR7, PARD6G, PARPBP, PARVB, PAX8, PCCA, PCDH7, PCDHB7, PCDHGA11, PCED1A, PCNX3, PCNX4, PCSK1, PDCD6IP, PDCL, PDRG1, PEX1, PHB1, PHF20, PIAS4, PIGR, PIK3R5, PILRA, PJA1, PLBD1, PLD1, PLEKHA3, PLEKHG5, PMEPA1, POLR2E, PRKAR1A, PRKCSH, PRPF40A, PRPS1, PRR33, PRR5-ARHGAP8, PSIP1, PTCHD1, PTP4A1, PTPN13, PTRHD1, PYGB, PYROXD2, RAB40A, RABEP1, RAVER2, RBL1, RCAN1, RCHY1, RCSD1, RGL4, RGS14, RGS16, RHBDD3, RHBDL3, RNF144B, RNF186, RNF215, RNPEP, RPA4, RPL4, RPL7A, RPS11, RPS27L, RRP36, RSPH3, RTN3, RWDD2A, SAAL1, SAR1B, SASH3, SCLT1, SETD2, SH3RF2, SH3YL1, SHISAL2A, SIAE, SLC12A6, SLC12A7, SLC19A2, SLC35D4, SLC35F1, SLC5A12, SLC67A2, SLC68A1, SLCO4A1, SMARCC2, SMCHD1, SMOC2, SOD1, SORBS3, SPAG17, SPAST, SPDYE17, SPDYE6, SPIRE1, SPTLC2, SRBD1, SRGAP3, SRSF12, SRSF3, SSH1, SSX2IP, STAT4, STON1, STX3, SYT2, TAFAZZIN, TAGAP, TBCK, TBX18, TDP2, TEKT5, TFEC, TGFA, THUMPD1, TIMP4, TMEM141, TMEM161B, TMEM185B, TMEM25, TMEM39B, TNFRSF9, TOB2, TOR1A, TRIM34, TRIM39, TRNAU1AP, TSPYL5, TSR3, TTBK1, TTYH3, U2AF1, UBA2, UBE2F, UBE2N, UBE2Q1, UBR5, UPK3BL1, UQCRFS1, VAC14, VAMP8, VCAN, VPS13C, VSNL1, VWA1, VWA7, WDR45, WIZ, WRN, WWOX, XK, XYLT1, ZBTB38, ZKSCAN4, ZMIZ1, ZMYND19, ZNF101, ZNF136, ZNF333, ZNF442, ZNF526, ZNF626, ZNF630, ZNF665, ZNF770, ZNF783, ZNF790, ZNF792, ZNF85, ZNF93, ZNHIT1, ZSCAN21
Column: jciinsight-9-168988-s061.xlsx-Sheet1-Gene_5

Genes (446): ACACA, ACE2, ACP2, ACTR3C, ADAM33, ADGRB3, ADGRF5, ADGRL3, ADI1, AGAP6, AGPAT1, AJUBA, ALPK2, ANKRD13B, ANKRD33B, ANKRD52, ANXA11, AOPEP, AP1AR, APLP1, ARFRP1, ARHGEF11, ARHGEF40, ARHGEF7, ARID4A, ARRB1, ARSA, ASF1A, ASMTL, ASPSCR1, ATAD2B, ATL3, ATP8B2, BAHCC1, BEST2, BEST4, BMP5, BMP6, BORCS7, BRD4, C19orf44, C5AR2, CABLES2, CACNA1F, CALM2, CAMK1D, CAPN13, CAPN3, CCBE1, CCDC85C, CCL11, CCNDBP1, CCNI, CCP110, CCT3, CCZ1, CD22, CD44, CD8A, CDK14, CDKL1, CDKL5, CENPS, CEP128, CEP135, CEP44, CEP55, CFAP184, CFAP410, CGN, CHMP4B, CHP1, CIAO2B, CLEC2B, CMC2, CMPK1, CNOT6, CNR1, COL4A6, COMMD9, CPA6, CPNE6, CPTP, CRYM, CTBP1, CUL4B, CUL7, CUL9, DAP, DCP2, DDX39B, DDX43, DEGS1, DENND2D, DEPDC4, DHRS13, DHX38, DIP2B, DKC1, DNAJB12, DNAJC19, DNAJC28, DNM1L, DSCAML1, DUSP26, EBAG9, EEF2, EID1, EIF3B, EIF3M, ELL, EMC7, ENPP3, ENTREP1, EPS15, EXOSC1, EXOSC2, FAHD2B, FAM135A, FAM229B, FAM53C, FANCG, FBXL13, FBXL20, FCF1, FEM1C, FGD6, FGF10, FGFR3, FHIP2A, FKBP15, FN1, FRS3, FSTL4, GABRA2, GALK2, GATAD1, GBP2, GCLC, GFRA3, GJB2, GMFB, GNAL, GOLGA8N, GORAB, GOT1, GRAMD1B, GRAP, GRIN2D, GSTCD, GSTM2, GTF2IRD2, GTPBP4, GTSE1, H3C11, HBS1L, HDC, HDX, HEPHL1, HES5, HGD, HHEX, HKDC1, HLA-F, HLCS, HMCN2, HMGCL, HOOK2, HOXA5, HPGDS, HS3ST3B1, HTATSF1, HTR1D, HVCN1, IDI1, IGFBP6, IL13RA1, IMPG2, IQCB1, IRAG1, ITFG2, ITLN1, KBTBD12, KCNH2, KCNIP4, KCNK6, KCNMB4, KCTD21, KCTD6, KDELR3, KDM6B, KHK, KIAA1586, KIF3C, KLHL5, KLK12, KMO, LAMC1, LARP1, LEPROTL1, LGALS9B, LIFR, LIMD1, LIPT2, LOC122455342, LOC728392, LONP2, LPGAT1, LPIN1, LRRC34, LTB, LYPLA1, LYPLA2, MAGEE1, MAGI1, MAP3K14, MAPK8, MAPKAPK3, MARCHF1, MARCHF3, MAU2, MCCC1, MCM6, MEGF9, MESP1, MGAT4C, MGST3, MIS18A, MLX, MME, MMGT1, MORC4, MORN1, MPP3, MRPL14, MRPS18A, MRPS18C, MSRA, MYBPC2, MYOM2, MYRF, NAP1L5, NAT9, NBEAL2, NBPF12, NCOR1, NCR3, NDRG3, NDUFC2-KCTD14, NIPSNAP2, NOAZFP, NOL4, NOL4L, NOTCH3, NOXA1, NPNT, NPY2R, NR1H2, NSUN6, NT5DC3, OAF, OGA, OLA1, OSR2, OVCA2, PADI1, PCBP3, PCSK6, PDE1C, PDE3A, PDE6A, PDPR, PDS5B, PDZRN4, PEF1, PEX11G, PEX2, PIGT, PITPNM3, PLA2G2A, PLA2G4F, PLAGL2, PLCD1, PLCXD3, PLPP7, PNRC2, PODNL1, POLR1E, POLR3D, POP1, POU2F3, PP2D1, PPM1G, PPP1R13B, PPP6R3, PRKCE, PROM2, PRPF8, PRSS21, PSMG2, PTBP2, PTCD2, PTPRU, PXDN, PXN, PYHIN1, PYM1, RAB3IP, RAB7B, RAMACL, RASA2, RASD1, RCN2, REPIN1, RFC5, RHOT1, RIGI, RINL, RNF169, RNF2, ROPN1, RPAP3, RPL37A, RPL39L, RRAS, RRBP1, RSAD1, RTL8B, RTN1, RUNDC1, RUNX1T1, RXFP1, S100PBP, SACK1F, SACK1G, SAE1, SAMTOR, SCLY, SCML4, SCN8A, SCRN1, SDHAF2, SEC24D, SERPINA3, SETBP1, SH3TC2, SIMC1, SIRPA, SLC12A2, SLC15A4, SLC16A2, SLC31A1, SLC35B2, SLC35E4, SLC35F6, SLC7A2, SLC9A1, SLC9A2, SLCO3A1, SLMAP, SMAD6, SOWAHB, SPATA31E1, SPATS2, SPCS3, SPDYA, SPHK2, SPSB3, SRGAP2C, SSU72, ST13, STAB2, STARD5, STEEP1, STIM1, STPG4, STXBP5L, SYNM, SZT2, TAMM41, TANC2, TBCD, TCN2, TEN1, TERT, TFPI2, THOC2, TICAM1, TJP1, TLCD2, TMEM121, TMEM125, TMEM231, TMEM39A, TMEM81, TMLHE, TMPRSS9, TOP2B, TPST1, TRAF3IP3, TRAIP, TROAP, TRPM5, TRPV1, TSPAN17, TTL, TTLL6, TUBGCP6, TXNRD2, UBE2C, UBE2V1, UCHL5, UFL1, UGT1A8, UQCRH, URM1, USP12, USP9Y, VAMP7, VDAC2, VSIG10L, WDR33, WHAMM, WIPI2, WSB2, XRCC6, YOD1, ZCRB1, ZDHHC8, ZFYVE26, ZNF185, ZNF225, ZNF227, ZNF391, ZNF407, ZNF487, ZNF550, ZNF552, ZNF589, ZNF713, ZNF727, ZNF860, ZNF875, ZNRD2, ZSCAN12, ZSCAN20
Column: jciinsight-9-168988-s061.xlsx-Sheet1-Gene_6

Genes (443): ABHD12, ABTB1, ACSF3, ACSL1, ADAM32, ADCY5, ADHFE1, ADORA2B, AMMECR1, AMN, ANGPT1, ANKFN1, ANO2, ANO8, AP2S1, AP3B1, AQP1, ARL6IP6, ARL8A, ARSG, ART4, ATF7IP, ATG14, ATOH8, ATP12A, BANK1, BCL6B, BRCA2, C11orf52, C1orf159, C1orf54, C22orf23, C5orf24, CA3, CALML4, CAMK2D, CAND2, CARF, CARMIL3, CCDC171, CCDC183, CCDC3, CCDC30, CCDC62, CCDC71, CCDC74A, CCL3L1, CCND3, CCRL2, CDC40, CDCA3, CDHR1, CDK3, CENATAC, CENPF, CEP83, CFAP157, CFAP97, CHD3, CHRNB2, CHURC1-FNTB, CIDEB, CILP, CISD1, CLCA4, CLCN7, CLDN15, CLEC16A, CLK1, CMTM6, CNN1, CNNM1, COG6, COL1A2, COL5A2, COL6A2, CORO1A, COX10, CPA3, CPLX2, CTSO, CUEDC1, CYRIA, DAG1, DCAF6, DCLRE1B, DCTN2, DDX60, DEMA1, DENND1A, DENND2A, DEPTOR, DHTKD1, DIO2, DIXDC1, DLGAP2, DLGAP4, DNAAF8, DNAJB4, DNAJC12, DOCK8, DPEP2, DPM3, DTNA, DUOXA1, DZIP1L, EFCAB13, EFNB3, EID2, EIF3D, EIF4H, ELOVL7, EMID1, ENAM, EPB41L1, EPN3, ERBIN, ETHE1, EXOC3, EXPH5, FAAH, FAM217B, FAM3A, FAT2, FCAMR, FFAR2, FGFBP3, FHIP2B, FLT3LG, FRK, FUT7, GABRP, GALNT18, GALNT2, GALNT3, GATAD2A, GCNT7, GDAP2, GDF6, GEMIN4, GGT6, GIPC2, GJB3, GNPAT, GPC4, GPR171, GPR180, GPR68, GSDMD, GSTP1, GTF3C5, H2AZ2, HAS3, HAUS3, HEPACAM2, HERPUD2, HINFP, HMGB3, HNRNPC, HOMER1, HSBP1L1, HSD17B6, HSPE1, HTR2A, IFITM10, IFNK, IGSF9, IL12RB2, ILRUN, INSIG2, IPO5, IPO7, IRAK2, ISL2, ITGA1, ITGAL, ITGB1, ITGB3BP, JAKMIP2, JPT1, KBTBD6, KCNH1, KCNJ12, KCNMA1, KCTD1, KIF1B, KIF21A, KIF2A, KLF9, KLHDC8B, KLHL13, KNL1, KRT18, LCN12, LEPROT, LGR5, LILRB2, LIN7C, LOC102723553, LPL, LRRC15, LRRC58, LTK, LZIC, MAB21L4, MALL, MANEAL, MAP7D3, MARCHF8, MAST1, MBD5, MED25, METTL9, MEX3D, MIIP, MINDY4, MLLT1, MOSMO, MRGBP, MRM3, MRPL16, MRPS25, MSANTD3, MTERF1, MTM1, MTX3, MX2, MYD88, MYO18A, MYO3A, MYOF, MYOM1, NAPB, NBPF9, NEU4, NFATC3, NGFR, NMU, NOP56, NPIPB2, NPIPB6, NRG1, NRM, NRXN3, NSD2, NSMCE2, NT5C3B, NTPCR, NUMBL, OCRL, OPRD1, OTUB2, PACSIN2, PACSIN3, PAPPA, PARVA, PCDHGB2, PDE11A, PDE8B, PDLIM3, PELI1, PGBD5, PHF11, PHOSPHO1, PHYH, PIGQ, PISD, PLA2G6, PLAAT4, PLEKHG4B, PNPLA7, POLRMT, POTEC, POU5F2, PPCS, PPHLN1, PPIL1, PPP1R16A, PRAF2, PRB2, PRKD3, PROSER1, PRPH, PRSS12, PRSS22, PRSS3, PSMB5, PSMD11, PTGS2, PTK2, PTK2B, PTPN14, PWWP3B, PYCARD, QTGAL, RAB18, RAB9B, RABGAP1, RAD50, RAD51B, RADX, RAET1E, RALGPS1, RASA1, RASGEF1A, RASSF9, RBBP9, RBM11, RBM8A, RDM1, RECQL5, REPS1, RGMB, RGPD1, RGPD8, RHOBTB2, RHOT2, RIMKLB, RIMOC1, RIN3, RIPK2, RNASEK, RNF114, RNF183, ROBO1, RPAP1, RPF2, RPL35, RPL7L1, RPS18, RRP1B, RSBN1L, SAP30BP, SARS2, SCGN, SCN5A, SDK1, SDR39U1, SEC14L2, SELENOT, SELL, SEPTIN11, SEPTIN9, SERPINB7, SERTAD2, SF1, SGCD, SH3BP2, SHCBP1, SKIL, SLC25A20, SLC25A43, SLC2A3, SLC35B3, SLC44A2, SLC49A3, SLC4A5, SLC9A6, SMIM32, SNAP25, SNAPC5, SNIP1, SNRPA1, SNRPC, SNRPD1, SNU13, SNX15, SOAT1, SOD2, SPAG16, SPCS1, SPPL3, SPR, STAC3, STOX1, STT3B, STUM, STX5, SWAP70, SYCP2, SYNPR, SYT1, TAGLN, TANC1, TASL, TBC1D1, TBC1D10B, TDRD10, TESK2, TGFB1I1, THOC3, TIMCC, TLNRD1, TMEM127, TMEM217, TMEM272, TMEM43, TMEM60, TNFRSF13C, TNKS2, TOR1AIP1, TP53, TRAPPC9, TRIM5, TRPC1, TSR2, TTC24, TTC6, TUT7, TYK2, UBE2Z, UBE3B, UBXN2B, UFD1, UPF3B, UPP1, UQCC5, UQCR11, USP43, VANGL2, VDAC3, VWA3B, WDR36, WNT5A, YPEL4, ZC3H13, ZCCHC10, ZKSCAN5, ZNF212, ZNF280B, ZNF285, ZNF320, ZNF34, ZNF346, ZNF425, ZNF43, ZNF454, ZNF468, ZNF562, ZNF598, ZNF691, ZNF813, ZNHIT6
Column: jciinsight-9-168988-s061.xlsx-Sheet1-Gene_7

Genes (449): AAMP, ABCC5, ABCF2, ABHD2, ABI2, ABRACL, ACAA1, ACADM, ACHE, ACY3, ADAMTS1, ADCYAP1, ADGRG3, ADH1A, AEN, AFAP1L2, AFTPH, AGO1, AGO3, AIMP2, AKIP1, ALS2CL, AMIGO1, AMMECR1L, ANXA2R, APBB1, APH1A, ARFGEF3, ARHGAP20, ARHGAP26, ARIH2, ARK2N, ARL5B, ATG101, BABAM2, BACC1, BAG2, BAG5, BBS10, BCL3, BCO1, BCOR, BHLHE41, BICDL2, BIRC3, BLMH, BMPER, BRAP, BRME1, BSCL2, BSN, BTBD7, C18orf54, CAPRIN2, CARMIL2, CASR, CATSPERB, CBX8, CBY1, CCDC186, CCDC71L, CCDC8, CCDC90B, CCL22, CCL28, CCND1, CCS, CD38, CD82, CDC50B, CDCA4, CDS2, CEACAM3, CEP15, CES4A, CFAP20DC, CFDP1, CGNL1, CHST13, CLEC19A, CLEC3B, CLIC2, CLUH, CMC1, CNOT1, COPZ2, CPNE1, CPNE2, CPT1B, CRCP, CSF2RA, CSTPP1, CTC1, CTR9, CX3CR1, CXXC4, CYP1B1, CYP2W1, CZIB, DBR1, DCAF13, DCHS2, DDHD1, DDX19B, DDX20, DDX47, DENND5A, DENND6A, DISP2, DMD, DSG2, DZIP1, EAPP, EBLN2, EDNRA, EGF, EIF2AK2, EIF4A2, EIF5, ENTPD6, EPHB3, ESD, ETAA1, ETV7, EVX2, FABP1, FAM110D, FAM162A, FAM167A, FAM177A1, FAM222B, FBXO30, FCGR2A, FCRL3, FGD1, FOXJ3, FPGS, FRMPD2, FST, FSTL3, FUOM, GAS6, GDAP1, GFI1, GIMAP2, GINS2, GIT2, GJA4, GKAP1, GLE1, GLIPR2, GMDS, GNL3, GOLGA6L4, GPAT3, GPNMB, GPRIN1, GPRIN2, GPS1, GPSM2, GRAMD2A, GSTM5, GTF3C1, GTPBP3, GUK1, GUSB, H2BC5, H2BC6, H3C13, H4C3, HDDC3, HEG1, HES4, HIGD2A, HMBOX1, HNRNPA1L3, HOXB3, HOXD8, HSD3B1, HSDL1, HSPA9, HSPE1-MOB4, HTATIP2, IFIH1, IFNAR2, IFNG, IFT22, IFT38, IFT43, IGSF3, IKZF1, INKA1, INSYN2B, IQCH, JAML, JUND, KCNF1, KCNV1, KLRG1, KMT2A, KPNA3, KRABD3, LIN54, LNX1, LURAP1, LYPD6B, LZTR1, MADD, MALT1, MAP3K7CL, MAPRE2, MARVELD2, MCUR1, MED29, MERTK, MICA, MIMS1, MIX23, MKKS, MLH1, MMP17, MORN4, MRPL49, MSANTD2, MSL2, MTRFR, MXRA5, MYH15, MYOM3, MYPOP, MYZAP, N4BP2L2, NAA15, NAA50, NAT14, NCBP3, NCOA4, NDUFB4, NDUFB9, NDUFS6, NEK10, NFKBIA, NGEF, NHERF4, NOS2, NOTCH1, NPDC1, NPIPA5, NPIPB5, NR1H4, NT5E, NUCLEOLIN, NUP205, NUP214, NUTM2E, NWD1, OGFOD3, OGN, ORC4, OTUD5, PA2G4, PACRGL, PADI4, PAN2, PBXIP1, PCF11, PDLIM7, PFKL, PHKA1, PHLDB3, PIK3C3, PIP4P2, PIR, PITRM1, PKP1, PLA2G12A, PLA2G4C, PLCG1, PLCG2, PLD6, PLEKHH2, PLEKHM2, PLRG1, PLXNB2, PMP22, POLR3E, POLR3G, POM121, POMGNT1, POMP, PON2, PPP2CB, PRDM11, PRDX2, PRKAB1, PRKCH, PRSS53, PSENEN, PTGS1, PUDP, PUM1, PVRIG, PWP1, QSOX2, RAB15, RAB21, RAB6D, RAD23A, RAD51AP1, RALGAPA2, RALGPS2, RANGAP1, RARS1, RENBP, RFX5, RGS17, RGS9, RHNO1, RHOU, RIDA, RND1, RNF166, RNF187, RNFT1, RNPEPL1, ROBO2, ROM1, RPL3, RPL5, RPP25, RTN4R, S100A4, SACK1D, SBDS, SDF2L1, SDHAF4, SEMA3F, SEMA6B, SEPTIN10, SERINC1, SERINC2, SERP1, SERTAD4, SETD1A, SF3A2, SFMBT2, SGCA, SHANK1, SHISA6, SHLD1, SIGIRR, SIGLEC12, SIGLEC5, SLC22A23, SLC25A1, SLC25A19, SLC28A2, SLC30A9, SLC38A10, SLC4A11, SMIM10L1, SNAPIN, SNRNP27, SNX13, SNX29, SOX15, SPACA6, SPATA17, SPATA20, SPATC1L, SPDEF, SPG11, SSBP1, STARD3, STK11IP, STK16, STK4, STOM, SULT1C4, SYPL1, TACO1, TAOK3, TAS2R5, TCIM, TGFB1, TIGD2, TIPE1, TLN1, TM2D3, TMEM129, TMEM147, TMEM167B, TMEM191C, TNFRSF4, TOMM6, TRAF6, TRAPPC14, TRIM25, TRIM28, TRIP10, TTLL4, TUBG1, TVP23A, TYW1B, UBE2E1, UBN1, UBXN10, UCP3, UGGT1, UGT1A10, UGT1A5, UGT1A6, UNC50, UNC5B, UQCRQ, USE1, UTP25, UTP4, VCF1, VCP, VEGFB, VKORC1L1, VWA5B2, WBP1, WDR41, WFS1, WHR1, XRCC5, YDJC, YPEL3, ZBED8, ZBTB22, ZBTB7C, ZDHHC5, ZFAND2A, ZNF17, ZNF184, ZNF23, ZNF284, ZNF41, ZNF419, ZNF483, ZNF569, ZNF583, ZNF610, ZNF611, ZNF638, ZNF671, ZNF81
Column: jciinsight-9-168988-s061.xlsx-Sheet1-Gene_8

Genes (445): ABCA6, ABCG2, ABHD12B, ACBD5, ACP5, ACTMAP, ACVR1C, ADAMTS17, ADCY4, ADISSP, AFG3L2, AGAP2, AHCYL1, AJM1, AKT1, ALDH7A1, ALPI, ANXA3, APIP, APOBEC3C, APOOL, APRT, AR, ARFGAP3, ARHGAP17, ARHGAP5, ARHGEF4, ARSB, ARVCF, ATF6B, ATP11C, ATP5MK, ATP7A, ATXN2L, BAG6, BCL2L12, BDH2, BORCS8-MEF2B, BSDC1, BTNL3, C12orf56, C12orf57, C12orf75, C15orf61, C2orf81, CACNA1A, CAMKMT, CASP8AP2, CATSPERH, CCDC60, CCR10, CD83, CDC42SE2, CDK5RAP2, CDK6, CDKAL1, CEMIP2, CENPL, CENPQ, CENPT, CFAP119, CFAP418, CHODL, CHRNA5, CHST1, CHST2, CIT, CLDN12, CLGN, CLPP, CLSTN2, CMSS1, CNBD2, COL14A1, COL22A1, COPS7B, COQ4, CPLANE2, CRBN, CREB3, CTNNA2, CTSW, CUBN, CUL5, CXorf38, CYB5D1, CYSLTR2, DCPS, DDX3X, DERL2, DGKD, DLC1, DNAAF3, DNAJC16, DOCK4, DTWD1, DUSP5, DYSF, E2F1, E2F2, ECM1, ECT2, EDC3, EEF1AKMT1, EEIG2, EFCAB14, EFEMP1, EFNA1, EID3, EIF4A3, EIF4B, EIF4G3, ELF2, ELP5, EMSY, EPCIP, EPHB4, ERGIC3, ERI1, ERI2, ESYT2, ETS2, EXOSC7, EXOSC8, EYA4, FA2H, FADS2, FADS6, FAM193A, FASTKD3, FBXL17, FBXL2, FBXO3, FCGR3A, FGR, FKBP5, FKBP9, FLVCR1, FMN1, FOXP3, FPGT-TNNI3K, FREM2, FSBP, FUT3, FXN, GALC, GALNS, GALNT11, GATD3, GFAP, GGT1, GGTA1, GLI2, GLMP, GNA15, GNG2, GPATCH2L, GRIK4, GSTT2B, H2AC15, H2BC3, HEATR1, HELB, HERC6, HEYL, HIVEP2, HOXA2, HOXD13, HPSE2, HUWE1, HYAL2, IFI27L1, IFT52, IFT70A, IL1RN, IL21R, IL33, IL33R, ILKAP, INHBB, IRS2, ITGA5, ITGAD, JADE3, KANSL3, KCNAB3, KCNK3, KDELR1, KHDC4, KIF9, KL, KLF16, KLHL29, KLKB1, KLRC4, KMT5A, KRTAP13-2, KRTCAP2, LAMA1, LBX2, LCN15, LDAF1, LGALS9C, LIAS, LIMK2, LIN37, LMNTD2, LPAR2, LRCH2, LRP2BP, LRRC25, LYSMD2, MACC1, MACF1, MAGI2, MAK16, MAMLD1, MAP9, MASP2, MATN1, MCAT, MCM10, MCOLN1, MDH1B, ME2, MEIS2, MEOX1, MEST, METTL17, MFHAS1, MGA, MMEL1, MRPL2, MS4A7, MSH2, MSMO1, MSN, MTIF2, MTOR, MUC3A, MYCL, MYG1, MYO15A, MYO9A, MZF1, NCAPD3, NCKAP1L, NCOA1, NDEL1, NDUFA6, NDUFAF7, NEDD9, NEK5, NELFB, NICN1, NIFK, NMRK1, NPHP4, NPIPB11, NPL, NR3C1, NUAK2, NUBP1, NUFIP2, NUS1, NUTM2D, OARD1, OAS1, OSBPL2, OSBPL3, OSBPL7, OSCAR, OTOP2, PAFAH1B2, PAICS, PARG, PAWR, PBX2, PCDHGA4, PFAS, PFN1, PGGT1B, PIAS2, PIBF1, PIH1D1, PITPNB, PITX1, PLIN1, PLSCR4, PNPLA4, PNRC1, POLE, POLE2, POP7, POU2F1, PPID, PRDM8, PRH2, PRKACA, PRPF18, PRPF40B, PSMA1, PSMD14, PTCD1, PTGES, PTPN3, PURA, PURB, PXK, QTRT1, R3HDM4, RAB17, RAB29, RAB3A, RAB5C, RACK1, RAI14, RAP1A, RBBP6, RBM14, RCBTB2, RDH14, RER1, RFC1, RGS2, RIOX1, RMDN3, RNF10, RNLS, ROCK2, ROS1, RPL13, RPL8, RPP30, RPP38, RPS14, RPS8, RTKN2, S100A10, SAMD9, SAXO1, SDC1, SELENOI, SF3B2, SFRP1, SGPP1, SHC3, SIX4, SLC11A1, SLC12A5, SLC16A8, SLC16A9, SLC19A1, SLC1A5, SLC22A5, SLC25A44, SLC47A2, SLC51B, SLC60A1, SLC60A2, SLC6A12, SLC6A6, SLCO1C1, SLFN12, SLFN12L, SNRPB, SOCS6, SPIN4, SPINT1, SPRING1, SPTBN4, SPTSSB, SRP72, SRP9, SRRM2, STX7, SUPV3L1, SUSD4, SYBU, SYCP3, SYNE3, TAF9, TARDBP, TAS2R50, TCF7, TEAD4, TENT4A, TEPSIN, TES, THAP2, THAP5, TINCR, TIPARP, TLR2, TM6SF1, TMEM102, TMEM120B, TMEM51, TMF1, TMX1, TP73, TPCN2, TRIM17, TRIM47, TRIT1, TRPM7, TRPV2, TUBB4B, TWF1, UNC13A, UPK3A, UPK3B, USP13, USP53, VAMP2, VAMP4, VRK3, VSIG10, WDHD1, WDR11, WDR90, WSB1, YAP1, YES1, YIPF3, YLPM1, ZC3H8, ZFC3H1, ZFP28, ZFP41, ZMAT1, ZNF154, ZNF169, ZNF211, ZNF229, ZNF26, ZNF345, ZNF385D, ZNF426, ZNF471, ZNF486, ZNF513, ZNF607, ZNRF2, ZSCAN25
Column: jciinsight-9-168988-s061.xlsx-Sheet1-Gene_9

Genes (445): ABCB11, ABLIM1, ADAP1, ALDH1L1, ALDH5A1, ALK, ANKEF1, ANKRD13D, ANKRD54, ANLN, ANO7, ANP32B, APC, APCDD1L, APH1B, APLF, ARPP19, ASB13, ATAD2, ATP23, ATP5MC1, ATP5ME, ATPSCKMT, ATRNL1, AXIN2, BAIAP3, BARD1, BCKDHB, BDNF, BHLHA15, BLTP3A, BLZF1, BMP2K, BRD2, BTN3A3, C17orf75, C1orf50, C9orf50, CA1, CAPS2, CARHSP1, CASKIN2, CBS, CCDC106, CD177, CD1E, CD93, CDC123, CDC42EP5, CDK17, CDK5RAP3, CDK7, CDKN2A, CDNF, CDX2, CEACAM5, CEP170B, CHAT, CHCHD5, CHST3, CIAO3, CLN3, CLTB, CMYA5, CNNM4, CNPY3, COG2, COLEC10, COX18, COX20, CRLF3, CROCC2, CSGALNACT2, CTDSPL, CWF19L2, CXCL1, CYP27B1, CYP2C9, CYTIP, DAAM1, DDC, DDIT3, DENND1C, DIPK1B, DMGDH, DMTN, DNAJC14, DNAJC4, DPAGT1, DPY19L1, DTNBP1, DTX3, EBPL, ECHDC2, EDIL3, EEPD1, EFCAB6, EIF4EBP1, EIF4G2, ELOF1, ELP2, EMD, ENO1, ETV6, EXOC4, EXOC7, FAH, FAM107B, FAM133B, FANCB, FBLN2, FBXW4, FCMR, FGD3, FLG, FMNL2, FOXA3, FOXP1, FOXRED2, FUBP1, FUZ, FZD3, FZD7, G2E3, GABARAPL2, GARIN5A, GARS1, GAS2, GFM1, GGT5, GHDC, GIMAP1, GJA5, GJB4, GNA12, GNAI1, GNAO1, GNGT2, GOLGA8R, GOLPH3L, GPC5, GPR21, GPR34, GPSM1, GRAPL, GRTP1, GYG2, H4C12, HAL, HAUS8, HCCS, HEXA, HLA-DQA1, HLA-E, HLTF, HNRNPL, HOXB4, HOXD3, HRH2, HRH4, HROB, HSBP1, HSD11B1L, HSF2, HSP90AA1, HYLS1, IFNAR1, IGSF21, IKZF3, IL20RA, IL5RA, IL6R, ING4, INO80C, INPP5B, INTS5, INVS, IQGAP2, IQGAP3, IRF2BP2, IRF9, ITM2A, ITPKC, JAK1, JUN, KHDRBS1, KHNYN, KIAA0232, KIAA1958, KIAA2013, KIF23, KIF3B, KLF2, KLF4, KRI1, KRT6B, LAG3, LATS1, LCORL, LGALS12, LIAT1, LILRB5, LMF2, LOC400499, LOXL3, LPIN2, LRRC14, LRRC20, MAFK, MAGED4, MAGED4B, MAN2C1, MANEA, MAP3K4, MAPK8IP2, MARF1, MED12, MED8, MEP1A, MGAM, MKX, MMP16, MOCOS, MOGAT2, MPC2, MRPS15, MRPS16, MSH6, MT-ND3, MTCL3, MTHFR, MTLN, MTRES1, MTRF1, MYADM, MYCBP2, MYO1E, MYO1G, MZT2B, N4BP2L1, NAALAD2, NAPG, NBEAL1, NBPF3, NDNF, NEURL4, NIBAN3, NIPA2, NLGN2, NOL8, NOS3, NPIPB9, NPM1, NRBF2, NSD3, NT5C2, NUTM2A, NXF3, OAS3, OPHN1, ORAI1, OSGIN1, OTOGL, P2RX7, P2RY11, P2RY14, P3H2, P4HA2, PARK7, PCBD1, PCDH1, PCDHAC1, PCDHAC2, PCDHB5, PCDHGA10, PDCD10, PDCL3, PDE2A, PEX19, PGM3, PHLDA1, PHLPP1, PIEZO2, PIK3CB, PITX2, PLEKHG1, PLEKHO2, PLP1, PLXNA1, PMAIP1, POLR1C, POLR3C, POMK, PPP1R3C, PPP4R3A, PPT2, PRLR, PROX1, PRX, PSMA7, PTGR2, PTPN7, PTPRN, PYURF, QPRT, RAB19, RAB27A, RABGGTB, RABL6, RAC2, RAPH1, RASGRP3, RBM25, RBM42, RCBTB1, RESF1, RETSAT, REXO4, RFLNB, RHBDF2, RHOH, RIC1, RIOK1, RMND5B, RNF214, RPA3, RPL28, RPS21, RSPO1, RUBCNL, RYR1, S100A9, SAC3D1, SARNP, SAT2, SAXO2, SCFD2, SCIMP, SDCBP, SELENOS, SEPTIN1, SERF1A, SGTA, SGTB, SHH, SIDT2, SIN3A, SIPA1L3, SLC12A4, SLC15A2, SLC16A6, SLC2A10, SLC38A7, SLC5A2, SLC7A9, SLX1A, SMC6, SMDT1, SMPD2, SNX16, SORBS1, SOWAHC, SPTAN1, SPTSSA, SREBF2, SREK1, SSH2, ST3GAL6, ST6GAL2, STK38, STON1-GTF2A1L, STRN, STX16, STXBP5, SULT1A1, SULT1E1, SVOP, TAF6L, TANK, TBC1D19, TBCE, TBL2, TBXA2R, TCIRG1, TFB1M, TFEB, THEMIS2, TIMM17B, TLR6, TLR8, TMCC2, TMEM139, TMEM171, TMEM176A, TMEM185A, TMEM243, TMEM263, TMEM65, TMPPE, TNFRSF10B, TNFRSF13B, TOMM70, TPMT, TPX2, TRADD, TREX2, TRIM33, TRIO, TRMT11, TRPC4AP, TRPM6, TSGA10, TTC12, TTLL11, TTR, TUBGCP2, TUSC1, UGT2B7, USP25, USP47, UTS2, VARS1, VSTM2A, WRNIP1, WWC2, XKR4, XPNPEP2, XPR1, XYLB, ZBTB3, ZBTB41, ZC3H12A, ZFY, ZNF112, ZNF235, ZNF257, ZNF3, ZNF329, ZNF430, ZNF436, ZNF579, ZNF613, ZNF662, ZSCAN16, ZWILCH
Column: jciinsight-9-168988-s061.xlsx-Sheet1-Gene_10

Paper: PMC10967393 (part 2 of 5)
